Paper: PMC11769710
Source: Rummagene, which extracts columns of genes from supplementary tables. Genes are given as human symbols even where the study used another organism, and not in the table's order.

Column: CTM2-15-e70192-s001.docx-2-Name; CTM2-15-e70192-s002.docx-2-Name
Genes (18): ACSL4 DDIT4 DUSP1 FTH1 FTO GPX4 METTL14 METTL16 METTL3 MPO PTGS2 SLC2A3 SLC7A11 YTHDC1 YTHDC2 YTHDF1 YTHDF2 YTHDF3
